Paper: PMC9245557
Gene lists read by software from the paper's tables and supplementary files (Rummagene). Names were converted to human gene symbols, whatever the organism studied; row order is not kept.

Column: mr-32-241-s002.xlsx-MSigDB_common_log2_FC_2-Unnamed_1
Genes (1342): ABAT, ABCB4, ABCD2, ABCG4, ABI3BP, ABLIM2, ABTB3, ACADSB, ACAN, ACHE, ACOT12, ACSBG2, ACSL6, ACSM3, ACTBL2, ACTL6B, ACTN2, ACVR1C, ACVR2A, ADAM19, ADAM28, ADAM8, ADAMTS1, ADAMTS17, ADAMTS2, ADAMTS3, ADAMTS6, ADAMTS8, ADAMTSL1, ADAMTSL3, ADCY2, ADCY5, ADCY8, ADCYAP1, ADCYAP1R1, ADPRHL1, ADRA1A, ADRA1B, ADRA1D, ADRA2B, AFF2, AHSG, AK7, AKAP13, AKR1C1, AKR1C2, AKR1C3, AKR1D1, ALCAM, ALDH1L2, ALDH2, ALK, ALOX5, ALS2CL, AMDHD1, AMN1, AMPH, ANK1, ANK3, ANKEF1, ANKRD1, ANKRD24, ANKRD29, ANKRD46, ANO2, ANO3, ANO4, ANTXR2, AP3B2, APBA1, APCDD1, AQP11, AQP4, AR, ARC, ARHGAP20, ARHGAP29, ARHGAP36, ARHGAP44, ARHGEF28, ARL15, ARL4C, ARL6, ARPP21, ARRDC4, ARSK, ART5, ASMTL, ASPHD2, ASS1, ASTN1, ASXL3, ATCAY, ATF3, ATG4A, ATP10B, ATP10D, ATP12A, ATP1A3, ATP1B1, ATP2B2, ATP6V1C2, ATP7B, ATP8A1, ATP8A2, ATP8B4, AZGP1, B3GALT1, B3GAT1, B4GALNT3, BAIAP3, BANK1, BASP1, BBS10, BCKDHB, BCL11B, BCO2, BCORL1, BDKRB2, BDNF, BEND4, BEST2, BEX1, BEX5, BHLHE22, BIK, BIN2, BMAL2, BMP2, BMP3, BMP6, BMX, BRINP1, BRINP2, BTG1, BTN1A1, C12orf75, C2orf81, C3, C3orf70, C3orf80, C5orf46, C5orf63, C6, C6orf141, C6orf52, C7, C7orf57, C8orf34, CA13, CA2, CACNA1A, CACNA1B, CACNA1D, CACNA1E, CACNA1G, CACNA1I, CACNA2D3, CACNB2, CACNB4, CACNG4, CACNG5, CACNG7, CACNG8, CADM1, CADM2, CALB1, CALB2, CALCB, CALCOCO1, CALCRL, CALN1, CALY, CAMK2N2, CAMKV, CAMP, CAMSAP3, CAPN6, CASZ1, CATSPERQ, CBLN1, CBLN2, CCBE1, CCDC102B, CCDC110, CCDC126, CCDC148, CCDC160, CCDC181, CCDC183, CCDC39, CCDC85A, CCDC87, CCKBR, CCM2L, CCNB3, CCND2, CD163L1, CD1D, CD274, CD302, CD33, CD5L, CD82, CD96, CDC20B, CDC50A, CDH11, CDH15, CDH18, CDH2, CDH22, CDH23, CDH4, CDH6, CDH8, CDHR1, CDK18, CDK5R2, CDKL5, CDKN2B, CDON, CDS1, CDYL2, CEACAM6, CEND1, CEP104, CHAT, CHCHD7, CHODL, CHRFAM7A, CHRM3, CHRM4, CHRNA7, CHST1, CHST13, CHST2, CHST8, CITED2, CLCN4, CLEC12B, CLEC7A, CLGN, CLIP3, CLSTN2, CLSTN3, CLU, CLUL1, CLVS2, CMYA5, CNGA1, CNKSR2, CNR1, CNTN1, CNTN3, CNTNAP2, COL12A1, COL13A1, COL15A1, COL1A1, COL20A1, COL22A1, COL23A1, COL28A1, COL4A3, COL4A4, COL4A6, COL5A1, COL5A3, COL7A1, COLEC12, COLQ, COMP, CORO1A, CORO6, COX6B2, CPA4, CPED1, CPNE4, CPQ, CPXM2, CRB1, CREB5, CREG2, CRHR1, CRHR2, CRIM1, CRISPLD2, CRLF1, CRMP1, CRTAC1, CRYM, CSMD3, CSRNP1, CTNNA2, CTNND2, CUX2, CXADR, CXCR4, CYP1A1, CYP1B1, CYP2E1, CYP2R1, CYP2S1, CYP4F11, CYP4F12, CYP4F22, CYTL1, DAB1, DACH1, DACH2, DAPL1, DAW1, DCBLD2, DCHS1, DCLK3, DCST2, DCX, DDAH1, DDHD1, DENND3, DES, DGKI, DGKK, DHRS2, DKK1, DKK2, DLGAP2, DLX3, DMRT1, DNAAF11, DNAH5, DNAH6, DNAH7, DNAH9, DNAI1, DNAI3, DNAI7, DNAJC1, DNAJC6, DNER, DNHD1, DNM1, DNM3, DOCK3, DOCK4, DOK5, DPF3, DPP6, DPYD, DRAXIN, DRD2, DSCAM, DSEL, DTX1, DUSP1, DUSP5, DYDC2, EBF2, EBF3, EDA, EDIL3, EDN1, EFEMP1, EFNB2, EGFLAM, EGLN3, EGR2, EGR3, EHD3, ELAVL3, ELAVL4, ELL2, ELMO1, ELMOD1, ELOVL2, ELOVL4, EML5, EML6, EMX1, ENC1, ENO2, ENPP1, ENPP2, ENPP4, ENTPD8, ENTREP2, EPB41L4B, EPDR1, EPHA10, EPHA3, EPHA4, EPHA6, EPHA7, EPHA8, EPHB1, EPHB6, EPHX2, EPPK1, ERBB4, ERC2, ERICH2, ERN1, ERRFI1, ERV3-1, ESM1, ESX1, EVX2, EXPH5, EXT1, EYA1, F2RL1, F3, F8, FA2H, FABP4, FABP6, FAM110B, FAM110C, FAM131B, FAM133A, FAM135B, FAM171B, FAM220A, FAM229B, FAM47E, FAT3, FAT4, FBLN2, FBN2, FBN3, FBXL16, FBXO15, FCGBP, FERMT1, FGD5, FGD6, FGF12, FGF19, FGF5, FGF9, FGFR2, FHAD1, FHIP1A, FHOD3, FKBP7, FLG, FLNC, FLRT2, FLRT3, FLT1, FLT3, FN1, FNDC1, FOLR1, FOXO1, FOXO6, FOXP2, FPR2, FRAS1, FREM2, FREM3, FRG2B, FRMPD1, FRY, FSCN1, FSIP1, FTCD, FUCA1, FUT1, FUT9, FXYD6, FZD10, FZD4, FZD6, GABBR2, GABRA1, GABRA2, GABRB2, GABRD, GABRE, GABRQ, GADD45A, GALNT10, GALNT13, GALNT16, GALNT9, GARIN5A, GBP5, GCGR, GCH1, GCLC, GCOM1, GDA, GDAP1L1, GDF6, GDF9, GEM, GFI1, GFRA2, GIMAP5, GLCCI1, GLIPR2, GLRB, GMNC, GNAO1, GOLGA8B, GOLIM4, GPC3, GPC5, GPM6A, GPR12, GPR155, GPR156, GPR158, GPR63, GPRC5C, GRAMD1B, GRB14, GREM2, GRHL1, GRIA2, GRIA4, GRID2, GRIK1, GRIK3, GRIK4, GRIK5, GRIN3B, GRM1, GRM5, GRM7, GSDMB, GSKIP, GSTA1, GSTA2, GSTM3, GUCY2C, GXYLT2, GZMM, HAP1, HAPLN2, HAVCR2, HBE1, HBEGF, HCN1, HCN4, HCRTR2, HEG1, HEMK2, HEPH, HGF, HHIP, HID1, HLA-DOB, HLA-DQB1, HLA-DRA, HLA-DRB1, HMCN2, HPCAL4, HPSE, HS3ST2, HS3ST3B1, HS3ST5, HS3ST6, HS6ST1, HS6ST3, HSPB8, HTR3A, HTR7, HYDIN, IFT20, IGF2, IGFBPL1, IGFL1, IGLON5, IGSF1, IGSF5, IGSF9B, IKZF1, IL12A, IL13RA2, IL15, IL17RD, IL18, IL18R1, IL1R1, IL1R2, IL1RAPL1, IL21R, IL31RA, ILDR2, INA, INHBA, INSIG2, INSM2, IQCH, IQUB, IRF8, ISL1, ISM2, ITGA1, ITGA10, ITGA11, ITGA2B, ITGA7, ITIH5, ITPR1, ITPR2, IZUMO4, JAG1, JAKMIP1, JAKMIP2, JAM2, JAM3, JUN, KALRN, KBTBD8, KCNA1, KCNA3, KCNA4, KCNA6, KCNB1, KCNB2, KCNC1, KCNC3, KCND2, KCNH2, KCNH3, KCNH5, KCNH8, KCNIP4, KCNJ10, KCNJ11, KCNJ2, KCNJ3, KCNJ6, KCNK1, KCNK10, KCNK12, KCNK9, KCNMA1, KCNN3, KCNQ3, KCNT1, KCNV1, KCTD12, KCTD16, KCTD17, KDM7A, KHDRBS2, KIAA0319, KIAA0408, KIF12, KIF1A, KIF21B, KIF5C, KIFAP3, KIRREL3, KLF12, KLF4, KLF5, KLHL14, KLHL25, KLHL31, KLHL32, KLK4, KLK8, KLLN, KLRC2, KLRG2, KRT15, KRT18, KRT20, KRTAP19-5, L1CAM, LACC1, LAMA3, LANCL1, LANCL3, LCA5L, LEPR, LGI2, LHX5, LIFR, LINGO2, LIPH, LMCD1, LMOD1, LMTK2, LPAR3, LRFN2, LRFN5, LRP1B, LRRC20, LRRC32, LRRC49, LRRC4C, LRRC7, LRRC73, LRRIQ1, LRRIQ3, LRRK1, LRRN1, LRRN3, LRRTM4, LUM, LUZP2, LYPD6, LYPD6B, MAF, MAFA, MAFB, MAGEE1, MAGEH1, MAN1A1, MAOA, MAP1A, MAP1B, MAP1LC3B2, MAP2, MAP2K3, MAP6, MAP7D2, MAPK8IP1, MAPRE2, MAPRE3, MAST4, MC4R, MC5R, MCF2L2, MECOM, MED10, MEFV, MEGF11, MEI1, MFNG, MFSD6, MICAL2, MLF1, MMAA, MMD, MMEL1, MMP10, MMP16, MMP2, MMP24, MMP28, MMP9, MORN5, MPP7, MRC2, MSANTD4, MSX2, MT-ND1, MT-ND3, MT-ND5, MT1X, MTUS2, MUC12, MUC3A, MYBPC1, MYCT1, MYO6, MYOZ2, NALF1, NAP1L2, NAP1L3, NAT2, NCALD, NCAM1, NCAM2, NCAN, NCKAP1L, NDFIP2, NDNF, NDRG1, NDRG4, NDST4, NEB, NEBL, NEFL, NEGR1, NELL1, NELL2, NEUROD4, NFASC, NGEF, NGFR, NHS, NHSL2, NKAIN4, NKX3-1, NLGN4X, NLRP1, NLRP5, NME5, NME7, NME9, NMRK1, NOG, NOL4, NOS1AP, NPL, NPNT, NPPC, NPR3, NPTN, NPTX1, NPTX2, NPY1R, NR0B1, NR3C2, NRCAM, NRIP3, NRSN1, NRXN1, NRXN2, NRXN3, NTNG1, NTNG2, NTRK2, NTRK3, NTS, NUDT10, NUDT11, NUDT16, NUDT7, NXNL2, NXPH1, NXPH3, ODAD3, OLAH, OLFM3, OLFML2A, ONECUT2, OPRK1, OR4F15, OSBPL6, OTOA, OTOF, OTOGL, OTOP2, OTUD7A, P4HA3, PAEP, PAG1, PAIP2B, PAPPA, PAPPA2, PAQR3, PAX1, PBX1, PCBP3, PCDH1, PCDH10, PCDH11X, PCDH15, PCDH17, PCDH18, PCDH19, PCDH20, PCDH8, PCDH9, PCDHA1, PCDHA2, PCDHAC1, PCDHB12, PCDHB3, PCDHB8, PCDHGB1, PCLO, PCSK1N, PCSK2, PCSK5, PCTP, PCYOX1L, PDE11A, PDE1B, PDE1C, PDE2A, PDE3A, PDE4C, PDE7B, PDLIM5, PDYN, PDZD2, PDZD8, PEG10, PEG3, PENK, PEX5L, PGAM2, PGM2L1, PGR, PHACTR3, PHOSPHO1, PID1, PIERCE2, PIP5KL1, PITPNM3, PIWIL2, PKIA, PKIB, PKP2, PLA2G12A, PLAC1, PLCB1, PLCE1, PLCG2, PLCH2, PLCL1, PLCXD2, PLCXD3, PLEK, PLEKHA6, PLEKHG1, PLIN5, PLSCR4, PLXNA3, PLXNA4, PMEPA1, POF1B, POTEC, POU4F1, POU4F2, PPFIA2, PPM1E, PPM1J, PPM1L, PPP1R14C, PPP1R1A, PPP1R9A, PPP2R2B, PPP2R2C, PPP3CA, PPP4R4, PPTC7, PRDM5, PRDM8, PRELP, PREX2, PRKACB, PRKAR2B, PRKCB, PRKCG, PRKG1, PRPH, PRR16, PRSS23, PSD, PSD2, PTCHD1, PTF1A, PTGDS, PTGER3, PTGIS, PTGS1, PTPN21, PTPN5, PTPRD, PTPRE, PTPRN2, PTPRO, PTPRR, PURG, PVALB, PXDNL, RAB27B, RAB3B, RAB3C, RAB3IP, RAET1G, RAI2, RALGAPA2, RAP1A, RAP2A, RASA4, RASAL3, RASD2, RASGEF1B, RASGRF1, RAX, RBFOX3, RBKS, RBM24, RBP5, RCAN2, REEP1, REG3G, RELN, REM1, REPS2, RFPL4A, RFPL4AL1, RFXAP, RGS17, RGS4, RGS5, RGS7, RGS9, RHBDD1, RHBDL3, RHCE, RHOB, RIMKLA, RIMS1, RIMS4, RND1, RNF128, RNF152, RNF182, RNF24, ROBO1, ROBO2, ROPN1L, ROR2, RORA, RPRM, RPRML, RSPH3, RSPO1, RSPO2, RTBDN, RTN1, RUNDC3B, RUNX1, RUNX1T1, RUNX2, RYR1, RYR2, S100A10, S100A4, SAMD12, SAMD14, SAMD5, SBK1, SCAMP5, SCG3, SCN1A, SCN3A, SCN3B, SCN4B, SCN5A, SCN9A, SCRT1, SCUBE1, SDC2, SDK1, SEC31B, SELL, SEMA3C, SEMA5A, SEMA5B, SEMG1, SEMG2, SERPINB7, SERPINI1, SERTM1, SESN3, SFRP4, SGSM1, SH2D3C, SH3BGR, SH3BGRL2, SH3GL2, SH3GL3, SHANK2, SHH, SHISA9, SIX2, SLA, SLC16A12, SLC17A7, SLC18A3, SLC1A2, SLC1A6, SLC22A31, SLC22A4, SLC24A3, SLC25A27, SLC25A4, SLC25A48, SLC26A7, SLC27A6, SLC2A12, SLC2A3, SLC30A1, SLC32A1, SLC35F1, SLC36A1, SLC39A2, SLC41A2, SLC44A5, SLC4A10, SLC4A5, SLC4A8, SLC4A9, SLC5A5, SLC6A1, SLC6A20, SLC6A3, SLC9A2, SLC9A7, SLC9A9, SLCO3A1, SLIT2, SLIT3, SLITRK4, SLITRK5, SLITRK6, SMIM8, SMOC2, SMOX, SMPD3, SNAI1, SNAP25, SNAP91, SNED1, SNPH, SORCS1, SORCS2, SOSTDC1, SOX11, SOX9, SPAG8, SPANXN3, SPINK1, SPINK13, SPINK2, SPMIP9, SPNS2, SPOCK1, SPOCK3, SPRY3, SPTA1, SPTB, SPTBN5, SRD5A2, SRXN1, SSBP2, SSTR5, ST6GAL2, ST8SIA2, ST8SIA4, STAC, STAC2, STC1, STEAP2, STK32B, STK38L, STMN2, STMN4, STON2, STX1A, SULF1, SULF2, SUSD4, SVEP1, SVOP, SYBU, SYCE1L, SYN1, SYN2, SYN3, SYT11, SYT12, SYT16, SYT2, SYT4, SYT6, SYT7, SYT9, SYTL3, TACR1, TANC2, TBC1D19, TBX20, TBX4, TCEAL2, TCF24, TCHH, TCN1, TCP10L, TDRD6, TDRKH, TEC, TECRL, TENM1, TENM4, TES, TEX19, TFCP2L1, TGFA, TGM2, THRB, THSD1, THSD4, THSD7B, TIPARP, TIPE3, TJP3, TLE4, TLL1, TLL2, TLR10, TLR7, TMC4, TMEFF2, TMEM100, TMEM108, TMEM132B, TMEM132C, TMEM151A, TMEM158, TMEM163, TMEM169, TMEM170B, TMEM175, TMEM178B, TMEM232, TMEM255B, TMEM37, TMEM45A, TMEM47, TMEM59L, TMEM63C, TMEM71, TMEM74, TMEM74B, TMEM86A, TMOD1, TMOD2, TMSB15A, TMTC2, TMTC3, TMX4, TNC, TNFRSF9, TNNI3, TOX2, TOX3, TP53INP1, TPD52L1, TPO, TPPP3, TRAM1L1, TRHDE, TRIM36, TRIM49, TRIM58, TRIM67, TRIML2, TRPC6, TSC22D2, TSHZ3, TSPAN13, TSPAN19, TSPAN5, TSPAN7, TSPAN8, TTBK1, TTC9, TTLL7, TTYH1, TUBA1A, TUBA4A, TUBAL3, TUFT1, TXLNB, TXNDC16, UBE2QL1, UCHL1, UGT3A2, ULBP2, UNC13A, UNC5A, UNC5B, UNC5D, UNC79, UNC80, USH1C, USH1G, USP29, USP38, USP43, UXS1, VAT1L, VAV1, VIPR1, VSNL1, VSTM2B, VSTM2L, VSTM4, VTCN1, VWA5A, VWA5B2, VWA7, WDR31, WDR47, WDR5B, WNT11, WNT3A, WNT4, WNT6, WNT7A, WNT7B, WNT9A, WSCD1, WWC3, XDH, XK, XKR5, XKR7, XPR1, ZBBX, ZBTB7C, ZC2HC1A, ZDHHC22, ZDHHC23, ZFHX2, ZFPM2, ZIC3, ZMAT4, ZNF117, ZNF280A, ZNF280B, ZNF311, ZNF365, ZNF385B, ZNF521, ZNF540, ZNF578, ZNF620, ZNF677, ZNF679, ZNF711, ZNF804A, ZNF853, ZNF860, ZSCAN23, ZSWIM6

Column: mr-32-241-s002.xlsx-MSigDB_common_log2_FC_-2-Unnamed_1
Genes (691): ABCC2, ABHD14B, ACOT2, ACP5, ADAM12, ADI1, ADRA2A, ADRA2C, ALDH16A1, ALYREF, ANLN, ANP32B, APOBEC3B, APOBEC3C, APOLD1, ARHGAP11A, ARHGAP11B, ARHGAP31, ARHGDIG, ARHGEF39, ASB11, ASB2, ASB4, ASF1B, ASPM, ATAD2, ATAD5, ATF5, ATOH8, ATP10A, AUNIP, AURKA, AURKB, B4GALT2, BACE2, BAIAP2L2, BIRC5, BIRC7, BLM, BRCA1, BRCA2, BRIP1, BUB1, BUB1B, C10orf90, C19orf12, C1QTNF1, C1QTNF6, C1RL, C1S, C2orf72, C5orf34, C8orf82, CA14, CABLES1, CARD8, CBR3, CC2D2A, CCDC102A, CCDC150, CCDC22, CCDC77, CCDC78, CCL28, CCNA2, CCNB1, CCNB2, CCNF, CDC20, CDC25A, CDC25C, CDC42EP1, CDC45, CDC6, CDCA2, CDCA3, CDCA5, CDCA7, CDCA8, CDK1, CDK2, CDK2AP1, CDK4, CDK5R1, CDKAL1, CDT1, CEACAM1, CEBPD, CELSR1, CENPA, CENPE, CENPF, CENPH, CENPI, CENPK, CENPM, CENPN, CENPO, CENPP, CENPQ, CENPU, CENPW, CEP128, CEP135, CEP152, CEP55, CERS1, CERS4, CFLAR, CHAF1A, CHD3, CHEK1, CHEK2, CHTF18, CIT, CITED1, CKAP2L, CKS1B, CKS2, CLN6, CLSPN, CNP, COMMD4, COMT, CPN1, CRTAP, CRYAB, CTSL, CUBN, CYC1, CYGB, CYP27A1, DBF4B, DBNDD1, DDB2, DDR2, DDT, DDX60, DEPDC1, DEPDC1B, DERA, DERL3, DHFR, DHRS11, DHX58, DIAPH3, DLGAP5, DLL4, DMTN, DNA2, DNAJC9, DNMT1, DNPH1, DPP7, DRC4, DRC8, DSCC1, DSN1, DTL, DTX3L, DTYMK, DUS3L, DUSP2, DUSP9, DYNC2I2, E2F1, E2F2, E2F7, E2F8, ECT2, EFCAB11, EIF2AK2, EIF4A1, EIF4G2, EMCN, EME1, EMP3, ENOSF1, ERCC6L, ESCO2, ESPL1, ESRP1, EVI2A, EXO1, EXOSC10, EXOSC6, EXTL1, F12, FADS1, FAIM, FAM167B, FAM174B, FAM53B, FAM78A, FANCB, FANCD2, FANCG, FANCI, FANCM, FAR2, FASN, FASTKD2, FAT2, FBLIM1, FBXL19, FBXO43, FBXO5, FBXO6, FBXW4, FCRLA, FEN1, FGD1, FGF7, FIZ1, FOXF2, FOXM1, FRMD4A, GALNT3, GAPDHS, GAS1, GAS7, GATA5, GBP2, GEMIN4, GEN1, GINS1, GINS2, GINS3, GINS4, GIPC3, GJB1, GLYCTK, GPER1, GPM6B, GPR161, GPRC5B, GREB1, GTF2I, GTF2IRD2, GTF2IRD2B, GTF3C6, GTSE1, GYPC, HAUS8, HDAC7, HDGF, HELLS, HJURP, HLX, HMGA2, HMGB1, HMGB2, HMGN2, HMMR, HNRNPL, HOMER3, HOXC8, HPDL, HPS4, HR, HRK, HSBP1L1, HSD17B14, HTN1, HTR2B, HYI, ICAM1, IFI16, IFI35, IFI6, IFIT2, IFIT3, IFITM2, IFITM3, IGFBP4, IL16, IL17D, IL6R, INCENP, INPP4B, INPPL1, IP6K3, IQGAP3, IRAK1, IRF4, IRF7, IRX6, ISG15, ISG20, ISOC2, ITIH3, JADE2, KANK1, KCNAB2, KCNIP3, KCTD15, KIAA1549L, KIF11, KIF14, KIF15, KIF17, KIF18A, KIF18B, KIF20A, KIF20B, KIF22, KIF23, KIF24, KIF26B, KIF2C, KIF4A, KIFC1, KLHL30, KNTC1, KPNB1, KYNU, L3MBTL4, LAMC3, LCP1, LIG1, LIMD2, LIN9, LMNB1, LONRF1, LRRC39, LRRK2, LRRN4CL, LTBR, LZTS1, LZTS2, MAD2L1, MAF1, MAP3K6, MASTL, MATK, MBLAC1, MBOAT1, MC1R, MCC, MCM10, MCM2, MCM3, MCM4, MCM5, MCM7, MCM8, MCTP1, MED16, MED24, MED9, MELK, MEPCE, MET, METTL9, MGAT3, MGAT5B, MGME1, MIS18A, MIS18BP1, MITF, MKI67, MLANA, MLPH, MMACHC, MMS22L, MND1, MOB3B, MOK, MOV10, MPDU1, MTBP, MTFR2, MTHFD1L, MTHFS, MUC5B, MXD3, MYBL2, MYO19, NACC2, NAMPT, NAV2, NCAPG, NCAPG2, NCAPH, NDC1, NDC80, NEIL3, NEK2, NELFCD, NFKBIA, NFKBID, NINJ1, NKX2-4, NME4, NMRK2, NNT, NOX5, NR2F6, NRP2, NRROS, NSD1, NSMAF, NUCKS1, NUDT1, NUDT14, NUDT17, NUF2, NUMA1, NUPR1, NUSAP1, OAS1, OAS3, OIP5, ORAI3, ORC1, ORC6, P2RX7, PAICS, PAQR4, PARP10, PARP14, PARPBP, PATZ1, PBK, PCBD1, PDE4B, PFAS, PFKFB2, PFKL, PFN1, PGM1, PHACTR1, PHF19, PHYHIP, PI15, PIF1, PIGW, PKMYT1, PKN3, PLEKHA4, PLK1, PLK4, PLOD3, PLP1, PLXNC1, PMF1, POC1A, POLA2, POLD1, POLE2, POLQ, PPARGC1B, PPFIBP2, PPIH, PPP1R14B, PPRC1, PRC1, PRCD, PRKAR1B, PRMT1, PRR11, PRR7, PRSS33, PSMB10, PSMB5, PSMC3IP, PSRC1, PTMS, PTP4A3, PTPN9, PTTG1, PYGB, QPRT, RAB17, RAB27A, RAB38, RACGAP1, RAD18, RAD51, RAD51AP1, RAD54L, RAI1, RAN, RARG, RASA3, RASD1, RASGRP3, RBM14, RBM3, RCC2, RCCD1, RECQL4, REPIN1, RFC3, RFC4, RFC5, RFTN2, RFWD3, RGS12, RGS19, RHNO1, RILP, RIN1, RMI2, RNASEH2A, RNF207, RNH1, RRM1, RRM2, RUMY2, RUMY3, RUMY4, S100A1, S1PR2, SACK1D, SAMD10, SAPCD2, SASS6, SBNO2, SCD, SCMH1, SDC1, SEMA6B, SFTPC, SFXN4, SGCD, SH3BP2, SH3TC1, SH3TC2, SHCBP1, SHISA5, SHMT1, SHMT2, SIAH1, SIRPA, SKA1, SKA3, SLC16A6, SLC18B1, SLC24A5, SLC25A5, SLC2A4RG, SLC37A2, SLC39A4, SLC43A3, SLC45A2, SLC61A1, SMARCB1, SMC4, SNAI2, SNRPA, SNTB1, SNX5, SOCS2, SORBS3, SOX10, SPAG5, SPC24, SPC25, SPHK1, SPRYD4, SPTBN2, SRC, SREBF1, SSU72, SSX1, SSX5, ST3GAL6, STAG3, STARD10, STAT5A, STAT6, STIL, STMN1, SUMO3, SUV39H1, SYCE2, SYDE1, TACC3, TAF6L, TAPBP, TBC1D16, TBX2, TCF19, TCF25, TCOF1, TDRD7, TEAD2, TFAP4, TIAM2, TICRR, TIMELESS, TIMM50, TK1, TLR3, TMEM140, TMEM229B, TNS3, TOE1, TONSL, TOP1MT, TOP2A, TOPBP1, TOR1A, TP53, TPM2, TPX2, TRAF3IP2, TRAF4, TRAIP, TREX1, TRIB3, TRIM2, TRIM47, TRIM51, TRIM63, TRIM65, TRIOBP, TRIP13, TRIP6, TROAP, TRPM1, TRPM8, TRPV2, TSPAN10, TTC39A, TTC7B, TTK, TUBA1B, TUBA1C, TXNDC15, TYMP, TYMS, U2AF2, UAP1L1, UBA2, UBA7, UBE2C, UBE2S, UBL4A, UBTF, UFC1, UHRF1, UNC13D, UNK, UROD, USF2, VEGFB, VGF, VPS52, VRK1, WDHD1, WDR62, WDR76, WDR90, WFDC1, WSB2, XRCC2, XRCC3, XYLB, YDJC, ZBTB47, ZBTB8A, ZC3H12C, ZC3H7B, ZEB2, ZFX, ZNF106, ZNF114, ZNF257, ZNF282, ZNF362, ZNF367, ZNF428, ZNF492, ZNF519, ZNF532, ZNF629, ZNF689, ZNF695, ZNF696, ZNF710, ZNF714, ZNF718, ZNF726, ZNF730, ZNF736, ZNF85, ZNF93, ZWILCH, ZWINT
